Source: Rummagene, which extracts columns of genes from supplementary tables. Genes are given as human symbols even where the study used another organism, and not in the table's order.

Genes (8): PRKCB ABCB1 CYP3A5 STAT3 HPGDS CCR5 PPARG CCR6
Column: fmolb-12-1552360.nxml-TABLE_1-geneName

Genes (8): BLK FGFR2 FAAH KDR GUCY2C CYP2B6 NLRP1 CD74
Column: fmolb-12-1552360.nxml-TABLE_1-geneName_1

Genes (7): CDK18 CYP2J2 UGT2B17 CYC1 PRKD1 KCNA3 MALT1
Column: fmolb-12-1552360.nxml-TABLE_1-geneName_2

Genes (34): HMGCS2 MMP3 CXCL8 SLC26A2 REG1B IDO1 DEFB4A CXCL1 MEP1B SLC6A14 PROK2 FCGR3B AQP8 KLK10 ABCG2 SLC51A MMP10 PCK1 S100A8 TNIP3 DEFA5 REG3A CLDN8 TCN1 DUOX2 REG1A CXCL9 CHI3L1 DUOXA2 DEFA6 HCAR3 AQP9 GBA3 CYP2B6
Column: Table1.docx-0-Gene_name

Genes (47): GJD4 CFAP77 RSPH6A IGFL3 CYP4F2 CDRT15L2 SPATA31F1 MEP1B OR5J2 RIDA DCDC1 OR10H1 SLC6A19 GBA3 OCM2 RGS4 OR5D14 NPVF STAR CALHM4 PRAC1 CFAP61 RBP2 LCE3E SLC51A KIAA0408 POTED SLC22A25 SPATA31C1 BMP3 MAGEA2B OR13D1 GAGE2A SSTR1 ALPI WDR93 DEFB124 IL22 CT55 TMEM174 OTX2 BCO1 SAA1 TMIGD1 MAGEA2 PRAP1 SFTPA1
Column: Table2.docx-0-Gene_name

Paper: PMC11968694
